Paper: PMC8813045
Source: Rummagene, which extracts columns of genes from supplementary tables. Genes are given as human symbols even where the study used another organism, and not in the table's order.

Column: v1.xml-Table_1-Subunit
Genes (9): SMARCE1, PHF10, PBRM1, BRD9, ARID2, SMARCB1, ACTL6A, BRD7, ACTB
